Paper: PMC3598607
Gene lists read by software from the paper's tables and supplementary files (Rummagene). Names were converted to human gene symbols, whatever the organism studied; row order is not kept.

Column: v1.xml-Table_III-Gene
Genes (19): AGPAT1, CIB2, DCAF8, EDEM1, FGF2, GSN, GSTA4, IGFBP1, IRAK1, LFNG, MAP2K1, MGP, MINAR1, MST1, NUCB1, PRKAR1B, SMARCC2, TYW1, UQCRB

Column: v1.xml-Table_III-Gene_1
Genes (22): ABCD4, ARHGEF9, CHIT1, CLCN7, CSNK2A2, EPB42, EXOSC10, FGF7, GLG1, GSK3B, IL16, IMPA2, KCNQ2, LIN37, MPC2, RAB2A, RAD50, RBM4, SF3B4, SLCO1A2, VASP, WASF1
